Source: Rummagene, which extracts columns of genes from supplementary tables. Genes are given as human symbols even where the study used another organism, and not in the table's order.

Genes (6): SOBP, RHOBTB3, NAV3, ZNF521, APBB2, HAS1
Column: 41419_2021_4158_MOESM2_ESM.xlsx-Sheet1-Unnamed_2
Caption: differentially expressed circRNAs in three pairs of GC tissues and corresponding paracancerous tissues from GSE**1**  Supplementary Table 1 Basic information of circRNAs after sequencing

Paper: PMC8460735
